Paper: PMC10136553
Gene lists read by software from the paper's tables and supplementary files (Rummagene). Names were converted to human gene symbols, whatever the organism studied; row order is not kept.

Column: cimb-45-00191.nxml--Cancer
Genes (6): ADAM33, ADAM10, ADAM8, ADAM17, ADAM15, ADAM12
